Paper: PMC12053326
Source: Rummagene, which extracts columns of genes from supplementary tables. Genes are given as human symbols even where the study used another organism, and not in the table's order.

Column: fgene-16-1561799.nxml-TABLE_2-m6A_regulators
Genes (7): AKT1, ALKBH5, EGR1, FTO, GLS2, MYC, PKM
